Paper: PMC10603195 (part 3 of 12)
Gene lists read by software from the paper's tables and supplementary files (Rummagene). Names were converted to human gene symbols, whatever the organism studied; row order is not kept.

Column: DataSheet5.xlsx-DEGs_ontology-Unnamed_27
Caption: Click here for additional data file
Genes (323): ABL2, ADAM17, ADCY9, ADTRP, AGO3, AKT1S1, ALPK1, ANXA2, ARAP2, ARHGEF18, ARHGEF39, ARID1A, ARL4C, ARPIN, ARRDC2, ATF4, ATF7, AXIN1, BCL3, BET1L, BHLHA15, BIRC2, BMP4, BOK, BOP1, BRD8, CARD11, CARD16, CAVIN1, CCDC88A, CCNA2, CCNL2, CCNY, CDC34, CDH11, CDK19, CDK2, CDK5R1, CDKN2A, CEP70, CHAC1, CHMP4B, CHMP4C, CIRBP, CKAP2, COG4, COG5, COG8, COMMD6, CREBBP, CSNK1D, CSNK1E, CSNK2A2, CSNK2A3, CSNK2B, CTNNB1, CTNNBIP1, CYP1B1, DAAM1, DAPK3, DAXX, DDIT3, DDX5, DDX6, DKK3, DLX1, DNAJC4, DPM1, DUSP1, DUSP6, DUSP7, DYNC1LI1, DYNLL1, DYNLT3, EDAR, EFNA5, EID1, ELL2, EMD, EPHA2, EPHA4, EPHB2, EREG, ERN1, ESCO2, EXPH5, EYA2, FA2H, FBXO11, FBXO9, FBXW11, FNIP2, FOS, FOXO3, FRS3, FYN, GAREM1, GATA3, GATAD2A, GBP6, GIT1, GLUD1, GRB7, HDAC2, HDGFL2, HEXIM1, HEYL, HGS, HNRNPAB, HNRNPH3, HOXA7, HSPA1B, ID3, IER2, IFRD2, IGF2R, IGFBP3, IL1A, IL1B, IL23A, IL6ST, IQCB1, IRF1, IRF3, ITCH, ITGB8, KATNBL1, KIF2A, KIF2C, KRT1, KSR1, LBR, LCK, LEMD3, LIMS1, LZTS2, MAGED1, MAP2K4, MAP2K6, MAPK12, MAPK3, MAPK8IP3, MAPKAPK2, MBNL1, MED1, MED29, MEF2C, METTL3, MIB1, MMP1, MMP3, MMP9, MNAT1, MOB3C, MRTFA, MRTFB, MSN, MTAP, MYADM, MYC, MYL6, NABP2, NCBP2, NCBP3, NCOR2, NFYA, NGDN, NHLRC1, NRG1, NSMF, NSUN5, NUCLEOLIN, NUP98, OBSL1, OFD1, OVOL2, PABPC1, PAQR3, PARP9, PDCD6IP, PDE4D, PDGFA, PELI1, PEX2, PFDN2, PFN1, PIAS3, PIK3CA, PIP4K2C, PLK1, PLK3, PLPP1, PLXNA4, PPARG, PPP1R12A, PPP2R5B, PPP2R5D, PRKCD, PRKCQ, PSMD11, PSMD13, PSMD14, PSMD2, PSMD5, PSME3, PSME4, PTK6, PTPN1, PTPN11, RAB36, RAB3GAP1, RABGGTB, RAC1, RANGAP1, RAPGEF3, RBM4B, RHOG, RHOU, RIC3, RICTOR, RIPK2, RMI1, RMI2, RNF111, RPS27A, RPS6KA1, RPS6KA2, RRAGA, RRAS2, RUNX2, RYK, SASH1, SCAMP1, SDC1, SDC4, SDE2, SEH1L, SERPINF2, SFMBT2, SHQ1, SIRT1, SIRT6, SKP2, SLC27A2, SLC39A10, SLC39A13, SMAD3, SMO, SOCS6, SON, SOX9, SPOPL, SPTAN1, SQSTM1, SREBF1, STARD13, STARD7, STAT1, STAT3, STK26, SYNJ2, TAB2, TAF1, TAF13, TBC1D25, TCF12, TCF7L2, TCP1, TGFB1, TGFBR1, TGFBR2, TGIF2, TGM2, TIAM1, TICAM1, TIRAP, TLE1, TLE3, TLE4, TLR3, TMEM79, TOP1, TP53, TP73, TRABD2A, TRAF2, TRAF6, TRAPPC2L, TRAPPC4, TRIB3, TRIM14, TRIM65, TSSK6, TWIST2, TWSG1, TXNIP, UBC, UBE2A, UBE2E1, UNC119B, USP2, USP3, USP4, USP7, VANGL1, VPS33A, VPS37B, WLS, WNT4, WNT5A, WNT7B, WSB2, YTHDF3, YWHAG, YWHAH, ZBTB17, ZER1, ZNF169, ZNF18, ZNF282, ZNF714, ZNF827, ZYG11B

Column: DataSheet5.xlsx-DEGs_ontology-Unnamed_28
Caption: Click here for additional data file
Genes (310): ACSL1, ADAM17, ADTRP, AKR1B10, AKT3, ARFGAP2, ARFGAP3, ARHGEF1, ARHGEF16, ARHGEF17, ARHGEF19, ARHGEF9, ASF1A, ASNS, ATAD3A, ATF3, ATF4, ATG12, ATXN7L3, B3GNT5, BCL10, BCL2, BCR, BIN1, BIRC2, BIRC3, BIRC5, BMP2, BNIP3L, BTRC, CARD16, CAVIN1, CBLL1, CCDC88C, CCNA1, CCNY, CD36, CD70, CDC25C, CDCA8, CDK1, CDK7, CDKN2A, CDKN2C, CEACAM1, CEP72, CERS2, CHAC1, CHMP4B, CHMP7, CLDN12, CLIP1, CNOT8, COG3, COG4, COG5, CREB1, CREBBP, CRK, CSF1R, CSNK1D, CSNK1E, CSNK2A2, CTNNB1, CTNNBIP1, DAPK3, DAXX, DDIT3, DDX10, DDX17, DDX39B, DENND6A, DIS3, DKK1, DNM3, DUSP6, DUSP7, DYNC1H1, DYNC1LI1, DYRK1A, EDN1, EID2, EMILIN1, EML4, EMP2, EP300, EPHA2, EPHA4, EPHB2, EPN2, ERBIN, EREG, ESPL1, EYA3, EZR, F3, FAM91A1, FAS, FBXO5, FBXO9, FBXW2, FKBP1A, FOS, FOXO3, FRS2, FURIN, FZD7, GADD45G, GAPVD1, GAREM1, GATA3, GIT1, GNG12, GRB7, GRHL3, GTF2E1, HDAC3, HEYL, HGS, HMGA2, HSPA1A, IDH1, IER5, IFNGR1, IGFBP3, IL1B, IL23A, INCENP, ITGA6, ITPR3, JAG1, JMJD4, JMJD6, KAT6A, KCTD6, KDELR3, KDM2A, KIF2A, KLF4, KLHL22, KMT5A, KPNB1, LATS1, LBR, LCK, LDOC1, LIMS1, LYN, MAD1L1, MAD2L2, MAML3, MAP1S, MAP2K1, MAPK12, MAPK3, MAPKAPK2, MAPKAPK3, MAPRE1, MED22, MED29, MEF2A, MEF2C, MEF2D, MEN1, METTL3, MIER1, MRTFA, MYADM, NCOA6, NCOR2, NDFIP2, NDRG3, NFATC3, NFKB1, NHLRC1, NKX3-1, NOTCH1, NOTCH2, NPLOC4, NRG4, NSMCE3, NUP133, NUP58, NUP98, OFD1, OPTN, OSBPL7, OVOL2, PAFAH1B1, PAK2, PAQR3, PARP1, PDCD1LG2, PDE12, PDGFB, PHLDB2, PKP1, PKP2, PLCG1, PLEKHG3, POLR3D, POPDC1, POT1, PPARG, PPP2R5A, PPP2R5B, PPP2R5D, PPTC7, PRKAR1B, PRKCD, PRMT1, PRMT3, PSMD11, PSMD12, PSMD13, PSMD2, PSME3, PSME4, PTK2, PTK2B, RAB11A, RAB14, RAB4A, RAG1, RAPGEF2, RBCK1, RBM22, RBM23, RC3H1, RFX8, RHOB, RIPK2, RNF111, RNF126, RNF19A, RRAGA, RUFY1, S100A4, SEC24A, SELENOS, SEMA4A, SERPINF2, SET, SGK1, SH2B3, SH3GLB1, SIRT1, SIRT6, SLC4A7, SMAD3, SNW1, SOX4, SOX7, SPAG5, SPHK1, SQSTM1, SRC, STAT3, STK4, SUPT16H, SYTL1, TAB1, TANGO2, TBCD, TCF7L2, TGFB1, TGFBR1, TIAM1, TICAM1, TINF2, TIRAP, TLE1, TLE3, TLN1, TMBIM6, TMEM9, TNIK, TP53, TPM1, TRAF1, TRAF4, TRAF6, TRIB3, TRIM21, TRIM62, TSSK6, TUBB4B, TWSG1, UBE2E1, UCHL3, USP15, USP5, VASH1, VAV3, VCL, VPS4B, WASF2, WNT10A, WNT5A, WNT5B, WWTR1, XRCC5, YTHDF2, YWHAG, YWHAZ, ZER1, ZFYVE16, ZNF17, ZNF281, ZNF713

Column: DataSheet5.xlsx-DEGs_ontology-Unnamed_29
Caption: Click here for additional data file
Genes (305): ACER3, ADAM17, ADAM9, ADIPOR1, AGO2, AGRN, AHNAK2, AKT1S1, ANAPC2, APC2, ARC, ARF6, ARHGEF17, ARHGEF18, ARHGEF19, ARHGEF2, ARHGEF35, ARHGEF9, ARRDC4, ATF4, ATF7, BAMBI, BCL2, BIRC2, BMP7, BNIP3L, BORA, BRMS1, BTRC, BYSL, CALR, CBFB, CCDC88A, CCNA2, CCT2, CDK6, CDK7, CDK9, CDKN2A, CDKN2C, CEMIP, CEP192, CFLAR, CHUK, CIRBP, CISH, CNOT8, CNPY3, COG3, COG4, CREB1, CREBBP, CSF1R, CSNK1A1, CSNK1D, CSNK1E, CSNK2A2, CTNNB1, CTNNBIP1, CYCS, CYP51A1, DAB2, DAB2IP, DAPK3, DCUN1D3, DCUN1D5, DDIT3, DDX17, DHRS2, DIAPH3, DKK1, DLX5, DNM3, DNTTIP2, DTX3L, DUS3L, DUSP1, DUSP6, DUSP7, DYNC1LI1, DYNC1LI2, DYNLL1, EDAR, EGR2, EIF2AK2, EMD, EMP2, EPHA3, ERCC4, EREG, EZR, FBXO11, FBXO9, FBXW11, FER, FGFR1OP2, FOS, FOXO1, FOXO3, FRS3, FSCN1, FZD2, GAREM1, GATA3, GATA6, GLUL, GNG12, GTF2E2, GTPBP4, HAUS6, HDAC3, HDGFL3, HIP1R, HOXA5, HUS1, IDI1, IL1A, IL1B, IL6ST, INCENP, INPP4B, INTU, IRAK4, IRF3, JUNB, KCTD10, KCTD6, KIF20A, KIF4A, KPNA1, KPNB1, KRT16, KSR1, LAMB3, LCK, LDOC1, LIMCH1, LIMK1, LMO7, LTBR, MACF1, MAD1L1, MAML3, MAPK13, MAPKAPK3, MCAM, MDM2, MED22, MED9, MEF2A, MEF2C, MET, METTL3, MIB1, MINK1, MRTFA, MRTFB, MTA3, MYADM, MYH10, NCOA2, NDFIP1, NFATC2, NFKBIB, NLRX1, NOG, NR1D1, NR2F2, NRG4, NSMCE3, NSUN5, NUP210, NUP54, NUP58, NUP98, OBSL1, ODF2, OPTN, PAQR3, PARD3, PARP1, PDGFA, PELI1, PEX12, PEX2, PGF, PHLDB2, PIK3CA, PLEC, PLEKHG3, PLIN3, PLK1, PLK2, POLR3E, POT1, PPM1A, PPP2R5A, PPP2R5D, PRICKLE1, PRKAR1B, PRKCD, PRKCI, PRKCQ, PRMT5, PSMB8, PSMD11, PSMD12, PSME3, PSME4, PTK6, PUS7, PXDN, RAB10, RAB32, RAB35, RAC1, RASIP1, RBCK1, RBM22, RC3H2, RDH11, RELL1, REST, RFX3, RFX7, RICTOR, RIN1, RNF19A, ROCK1, RPS27A, RPS6KA1, RRAGA, RREB1, RUNX1, SASH1, SDCBP, SEH1L, SEMA4D, SFMBT2, SIAH2, SIRT1, SIRT6, SKI, SKP2, SLFN11, SMAD4, SMAD6, SNW1, SORD, SORT1, SOX9, SPATA13, SPINT1, SQSTM1, SRC, STAT3, SYTL1, TAF11, TCF7L2, TFAM, TGFBR2, TGFBR3, THOC6, THRAP3, TIAM1, TICAM1, TLN1, TNIK, TNRC6A, TP53, TRAF3, TRAF6, TRAPPC1, TRIB1, TRIB3, TRIM45, TSC22D1, TUBA4A, TUBB4B, TUBGCP5, TXNRD1, UBE2E2, USP42, USP5, USP7, UTP25, VANGL1, VAV3, VEGFA, VPS33A, VRK2, WASF2, WDR81, WFS1, WNT5B, WWTR1, XPC, YKT6, YWHAG, YWHAZ, ZBTB7A, ZER1, ZFYVE16, ZNF287, ZPR1

Column: DataSheet5.xlsx-DEGs_ontology-Unnamed_30
Caption: Click here for additional data file
Genes (310): ABCC1, ACTN1, ADAM8, ADTRP, ALPK1, ANK1, AP1S2, ARC, ARFGAP3, ARHGEF1, ARHGEF18, ARL6, ARRDC3, ASF1B, ATF4, ATXN2, BAIAP2, BCAR1, BCL2L11, BCL2L2, BCL3, BIN1, BIRC3, BIRC5, BMP2, BRD1, BTRC, CARD16, CBFA2T3, CCNG2, CD109, CD274, CDCA8, CDK5R2, CDKN2A, CEBPA, CFLAR, CHMP7, CLDN18, COG2, COG3, CREB1, CREBBP, CRIM1, CRK, CSNK1A1, CSNK1D, CSNK1E, CSNK2A1, CSNK2A2, CSNK2A3, CSNK2B, CTBP2, CUL1, CXXC1, CYCS, DAB2IP, DAXX, DDIT3, DDX39B, DEGS1, DIAPH1, DLX1, DPM3, DSCAM, DSG2, DTX3L, DUSP22, DUSP7, DYNC1LI1, DYNC1LI2, DYNLL1, EDEM1, EEF1A1, EID2, EIF1B, EMP2, EPHB4, ERCC2, EREG, ESPL1, EXOC8, EZR, FBXW2, FBXW4, FOS, FOXC1, FOXO1, FOXP1, FRS3, GADD45A, GAMT, GAREM1, GFOD1, GIT1, GMIP, GSR, GTPBP4, HAUS6, HBEGF, HEYL, HGS, HNRNPAB, HOXA5, HSPA1A, HSPG2, HTRA1, HUS1, IL12A, IL1A, IL6, IMPACT, INTS3, IQGAP1, ITGA3, JUN, KAT14, KLF4, KPNB1, LATS1, LDOC1, LIMK2, MAD1L1, MAK, MAP2K3, MAPK14, MAPKAPK3, MAPRE3, MARK4, MCAM, MEAF6, MED1, MED21, MED22, MED8, MED9, MEIS2, METTL3, MMP3, MMP9, MORC2, MRTFA, MRTFB, MTAP, MYLIP, NCBP2, NCOR2, NEDD9, NEURL1, NFATC1, NFKB2, NFRKB, NIF3L1, NLK, NOG, NPNT, NSF, NSMCE3, NUP153, NUP160, NUP205, NUP98, OVOL2, PAFAH1B1, PAFAH1B3, PARD3, PARP1, PCDH7, PDGFB, PEX13, PEX2, PHF20L1, PIK3CA, PIK3R3, PLAA, PLCB1, PLEKHG1, PLEKHG5, PLK1, PLPP1, POLR1D, POM121, PPIF, PPM1A, PPP1R12A, PPP1R15A, PPP2R5B, PPP3R1, PPP4R3A, PRDM15, PRKAA1, PRKACA, PRKAR1B, PRKCQ, PRMT1, PRPF38B, PSMB9, PSMD11, PSMD14, PSME3, PSME4, PTGER4, PUS7, PXN, RAB10, RAB18, RAB35, RAB7A, RAB7B, RAB9A, RAC1, RAD21, RAP1B, RAP2C, RARA, RASA1, RBL1, RC3H1, RECQL, REEP1, RHEB, RHNO1, RIPK2, RNF126, RNF40, ROCK2, RPGRIP1L, RSAD2, RTN4, RUNX1, SASH1, SEC16A, SEC23A, SELENOS, SEMA7A, SET, SGK1, SH3RF3, SIK1, SIRT1, SKP2, SLPI, SMAD3, SMARCC1, SMURF1, SMURF2, SNCA, SNX18, SORD, SOS2, SOX4, SPATA13, SPHK1, SPRY2, SPRY4, SQLE, SRC, SREBF1, SRFBP1, STAT1, SYNJ2BP, SYTL1, TAF2, TAF5L, TARDBP, TBC1D2B, TBCD, TBCE, TFE3, TGFA, TGFB1, TGFBR1, THRAP3, TICAM1, TIMP1, TLE4, TLR1, TLR5, TNIK, TNRC6B, TP53, TP73, TPM1, TRAF3, TRAF6, TRIM21, TUBB, TUBB2B, TUBB4B, UBE2S, UBE4B, USF3, USP2, USP5, VASH1, VAV3, VCL, VDAC1, VRK2, VWF, WDFY2, WDR75, WNT5B, WNT7B, YTHDC1, YWHAH, ZNF19, ZNF275, ZNF281, ZRANB1

Column: DataSheet5.xlsx-DEGs_ontology-Unnamed_31
Caption: Click here for additional data file
Genes (293): ADAM9, ADTRP, ALPK1, AMER1, ANAPC2, ANGEL2, APLN, ARHGEF2, ARHGEF37, ASXL1, ATF4, BAMBI, BCAS3, BCL10, BCL2L11, BMP2, BMP4, BORA, BRMS1, CCDC88A, CCNA2, CCR3, CDC25B, CDC25C, CDC42EP4, CDK5R1, CDK8, CEBPB, CEL, CEP76, CHMP7, CHTOP, CHUK, CLASP2, CLEC7A, COG2, CPA4, CPT1A, CPTP, CREB1, CROCC, CRY1, CSNK1A1, CSNK1D, CSNK1E, CSNK2A3, CSNK2B, CTBP2, CTNNB1, CTNNBIP1, CYLD, DAB2IP, DAPK3, DCUN1D3, DDIT3, DDX39B, DFFB, DHDDS, DIAPH3, DLX5, DMTN, DNAJC1, DNM3, DUSP6, DYNC1I2, DYNC1LI1, DYNC1LI2, DYNLL1, DYNLL2, EFHC1, EID2, EML4, EPHA2, EPHA3, ERBIN, ERN1, ESR1, EZR, F3, FBXW11, FBXW2, FDXR, FERMT2, FITM2, FKBPL, FN1, FNBP1, FOS, FOXO3, GFPT1, GIT1, GNL3, GPAM, GPX2, GRB7, HBEGF, HGS, HIPK1, HIPK3, HNRNPC, HOXA5, HOXA7, HUS1, IFT140, IL18, IL32, INO80C, INSIG1, IQGAP1, IRAK4, IRF1, ITGA2, ITGA6, ITPR3, JAG2, JUNB, KDM4D, KIF2A, KIF2C, KIF4A, KPNB1, LEMD3, LIMK1, MAD1L1, MAP1A, MAPK8, MAPKAPK2, MAPKAPK3, MED1, MED21, MED9, MEF2C, METTL3, MFHAS1, MNAT1, MST1R, MTDH, MTSS1, MVK, MYD88, MYLIP, NAA38, NCOA6, NCOR2, NDE1, NFATC3, NFKB1, NFKBIA, NFYA, NOG, NOTCH1, NSMCE2, NSMF, NSUN2, NUP133, PAFAH1B2, PARP2, PCNA, PDCD1LG2, PDGFB, PEX12, PEX2, PIK3CA, PIKFYVE, PLA2G4A, PLAA, PLCB1, PLEKHG1, PLK1, PLPP3, POM121, POM121C, PPARA, PPARG, PPM1A, PPP2CA, PPP2R5A, PPP2R5D, PRKAA1, PRKAR1B, PRKCD, PRKCQ, PSMA7, PSMB8, PSMD12, PSMD13, PSMD14, PSME3, PSME4, PTK2, PTPN1, PTPN2, PTPRA, PUS7, PXN, RAB14, RAB19, RAB35, RAD23B, RALB, RANGAP1, RAP1GDS1, RBCK1, RC3H2, RDH10, RFX3, RFX5, RGCC, RHOB, RHOC, RHOU, RIN2, RIPK2, RMI2, RNF126, RNF40, RNF44, RNMT, RPS3A, RRP1B, RUNX1, RUNX2, SCAMP1, SCG5, SELENOS, SHISA2, SHMT1, SHPK, SIK3, SIRT1, SKP2, SLPI, SNAI2, SORD, SOX12, SPHK1, SPINT1, SPRY1, SQSTM1, SRC, SSH3, STAT1, STK3, STRAP, SUB1, SUPT16H, TACC3, TAF1, TAF9, TANC2, TBC1D5, TENT5A, TFDP2, TGFB1, TGFBR1, TGFBR2, TGFBRAP1, TIAM1, TLE1, TLR3, TNFRSF10B, TNIK, TP53, TRABD2A, TRAF6, TRAPPC10, TRAPPC6A, TRIB1, TRIB3, TRIM21, TRIM26, TSSK6, TTBK2, TUBA4A, TUBB2A, TUBG2, TWIST2, UBE2B, UBE2E1, UBE2M, UBR1, USP2, UTP25, VAV3, WFS1, WLS, WNT5A, YME1L1, ZFP36L2, ZNF18, ZNF274, ZNF282, ZSCAN26

Column: DataSheet5.xlsx-DEGs_ontology-Unnamed_32
Caption: Click here for additional data file
Genes (281): ACOD1, ACSL4, ACTL6A, ACTN4, ADAM17, ADIPOR1, AJAP1, ANAPC2, ANOS1, AP1AR, AP5B1, ARFGAP3, ARHGEF16, ARHGEF17, ARHGEF5, ARL6, ARPIN, ATF7, ATP6V1G1, AXIN1, BAMBI, BCAR1, BCL10, BCL2, BCL2L1, BCL2L2, BET1L, BIRC2, BMP2, BMP4, BRAF, BTRC, CAPN10, CARD16, CCDC25, CCNA1, CCT6A, CD47, CDC34, CDK2, CDK5R2, CDKN2A, CEACAM1, CHMP2B, CLDN4, CLK4, CREBBP, CSF1R, CSNK1A1, CSNK1D, CSNK1E, CSNK2A2, CYLD, CYP1B1, DACT1, DAPK3, DAXX, DCP2, DCUN1D3, DDX6, DKK1, DLC1, DLG5, DLX1, DR1, DTX3L, DUSP22, DUSP6, DYNC1LI2, DYNLL2, EDN1, EHHADH, EIF2AK2, EIF2AK4, EML1, EPB41, EPHA2, EPHB3, EREG, ESCO2, ESYT1, FAM91A1, FBXO38, FBXW11, FOXO3, FSCN1, FURIN, FXR1, FZD4, GADD45A, GAPVD1, GAS6, GNG12, GNL3, GRB7, GTF2A2, GTPBP4, HAS3, HBEGF, HDAC3, HEYL, HOXB7, HTATIP2, IER2, IFNGR1, IL1A, ILDR1, INCENP, INHBA, ITCH, JAG1, KLC1, KLF4, KMT2A, LATS2, LCK, LDHD, LIMS1, MACO1, MAML3, MAP4K4, MAPK14, MAPK7, MAPK8, MAPKAPK2, MAPKAPK3, MED21, MED8, MEF2C, MFHAS1, MMP9, MPP7, MRTFA, MYO1C, MYO9B, NAIF1, NCOA6, NCOR2, NEDD4, NFRKB, NHLRC1, NHLRC3, NOL3, NOTCH1, NPNT, NR2F2, NR4A2, NRG1, NSMCE3, NUCLEOLIN, NUP205, NUP58, NUP98, ODF2, OPTN, OVOL2, PAFAH1B1, PARD3, PAX5, PDCD10, PDGFA, PDGFB, PELI1, PFN1, PIAS1, PIK3CA, PLAUR, PLCB1, PLIN3, PLK1, PLPP2, POLR3H, PPARG, PPARGC1B, PPM1B, PPP2R5B, PPP4R3A, PRDX2, PRKCD, PRKCQ, PSMA7, PSMB7, PSMB8, PSMB9, PSMD11, PSMD12, PSMD13, PSME3, PSME4, PSRC1, PTK2, RAB14, RAB35, RAB5A, RAB9A, RAD17, RAD21, RAP1B, RAP2A, RAPGEF2, RECQL, RHOC, RMI1, RNF111, RNF126, RNF41, SBDS, SCD, SCG5, SEH1L, SERPINB13, SERPINF2, SET, SGTA, SH2D2A, SH3RF2, SHC1, SHPK, SIAH1, SIRT1, SMARCD3, SOS2, SQSTM1, SRC, SSH1, STAM2, STAT3, SUB1, SULT2B1, SWAP70, TAF1, TAX1BP1, TBC1D20, TENT5B, TET1, TFAM, TGFBR2, TGFBR3, TGFBRAP1, TIAM1, TICAM1, TIRAP, TLE3, TLN1, TLR3, TNFRSF10A, TNFRSF19, TNIK, TOM1L1, TP53, TRAF6, TRAPPC4, TRIB3, TRIM16, TRIM21, TSHZ3, TUBA4A, TUBB, TUBB4B, TWF2, TXN, TXNIP, TYRO3, UBC, UBE2E1, UBE2E2, UBE2W, URB2, USP14, USP7, VDAC1, WDFY2, WNT5A, WWTR1, XAF1, XPA, YWHAZ, ZFP36L1, ZFYVE16, ZNF19, ZNF274

Column: DataSheet5.xlsx-DEGs_ontology-Unnamed_33
Caption: Click here for additional data file
Genes (294): ACSL3, ACTL6A, ACTR3, ADAM17, AKAP17A, ALPK1, ANGPTL4, ANK1, ANKRD17, ANKRD26, APC2, ARAP2, ARC, ARF6, ARFGAP2, ARHGEF19, ARHGEF5, ATF3, ATF4, ATG2A, ATP6V1A, ATP6V1G1, AXIN1, BAG6, BAIAP2, BBS2, BCAS3, BCL10, BCL2L1, BCL2L11, BEX3, BIRC3, BMF, BRMS1, CAMKK2, CAMSAP1, CAPRIN2, CBLL1, CCNA2, CCT6A, CD109, CDC25C, CDCA2, CDCA8, CDK1, CDK12, CDK5R1, CDK6, CDK9, CDKN2AIP, CEACAM1, CEBPG, CEP295, CHMP4C, CIRBP, CRABP2, CREB1, CREBBP, CSNK1D, CSNK1E, CSNK1G2, CSNK2A2, CSNK2B, CTNNB1, CTTNBP2NL, CUL1, DAAM1, DAPK3, DBN1, DCTN6, DCUN1D3, DDIT3, DKK1, DKK3, DUSP6, DUSP7, DUSP8, DYNLL1, EFHC1, EHHADH, EIF2AK3, EML4, EPHA4, EREG, FAM20C, FBXO32, FBXO9, FBXW11, FOS, FOXO6, FOXP1, FURIN, FXR2, FZD7, FZD8, GAPVD1, GAREM1, GATA6, GTF2F2, GTF2I, HAUS2, HBEGF, HEYL, HGS, HIC1, HIF1A, IFNGR2, IGFBP3, IL1A, IL1B, IL6, IL6ST, INHBA, INO80C, INO80D, INSIG2, IRF3, ITPR3, KCTD11, KDELR3, KPNB1, KTN1, LAMA5, LAMTOR2, LAPTM5, LATS2, LDOC1, LIMK2, LRAT, LSM2, MALT1, MAP2K1, MAPK14, MAPKAPK2, MCAM, MDM4, MED8, MED9, MEF2C, MEX3D, MNAT1, MRTFB, MTDH, MYL6, MYO9A, MYO9B, MZT1, NAIF1, NDC80, NFKB1, NHERF1, NOTCH1, NPC1, NPM1, NR2F2, NRG1, NSMCE3, NUAK2, NUCLEOLIN, NUP153, NUP160, NUP205, NUP210, NUP98, NUPR2, NXN, OBSL1, OPTN, OVOL2, PARP9, PDGFA, PDGFB, PDGFD, PELI1, PER2, PFDN1, PFN1, PHF20L1, PHLDB2, PHLPP2, PI4K2A, PIK3R3, PKM, PLEC, PLEKHG5, PLEKHG6, PLPP3, POFUT3, POM121, PPARA, PPARG, PPFIBP1, PPP1R15A, PPP2R5D, PPP3R1, PPP4R3A, PRKCD, PSMB7, PSMB9, PSMC6, PSMD11, PSMD14, PSME3, PSME4, PTBP2, RAB7B, RANBP9, RAP1GDS1, RAP2B, RAPGEF3, RBCK1, RBL1, RDH16, RGCC, RHOB, RIPK2, RNF111, RNF126, RNF128, RNF2, RNF40, RPA1, RRAGA, RYK, SAR1B, SCAMP2, SDCBP, SEH1L, SEMA3A, SHC1, SHISA5, SHMT2, SIK1, SIK3, SINHCAF, SIRT1, SMAD6, SMARCA4, SORBS3, SPHK1, SQSTM1, SRC, SRFBP1, STK4, STX1A, SWAP70, TAB3, TAOK1, TBC1D23, TCOF1, TFAP2C, TFDP2, TGFB1, TGFBR2, TGFBR3, TIAM1, TIRAP, TLR3, TMEM87A, TMF1, TOR1AIP2, TP53, TP53BP2, TP73, TPX2, TRAF2, TRAF4, TRAF6, TRAPPC6B, TRIB1, TRIB2, TRIB3, TRIM16, TRIM21, TRIP10, TUBB, TUBB2B, TUBG2, UBE2B, UBE2E1, UBE2E2, UBE2T, USP14, UTP18, VAMP2, VEGFA, VGF, WDFY2, WSB1, ZBED1, ZBTB7B, ZCCHC3, ZFP36L2, ZNF281

Column: DataSheet5.xlsx-DEGs_ontology-Unnamed_34
Caption: Click here for additional data file
Genes (271): ACTN4, ACVR1B, ADAM8, ALPK1, ANAPC2, ANGPTL4, ANK1, ANXA3, AP1S3, ARAP2, ARF6, ARFGAP3, ARHGEF1, ARHGEF18, ARHGEF19, ARHGEF39, ASNS, ATF4, ATF7, ATXN2L, AXIN1, BAK1, BAMBI, BCL10, BCL2, BCL2L13, BEX3, BIRC5, BIRC6, BMP2, BMP4, BMP7, BRPF1, CACUL1, CARD11, CCNA1, CCNY, CDC25B, CDC34, CDC42EP1, CDCA8, CDK1, CEACAM1, CEBPD, CENPA, CNN2, COL17A1, COPA, CREB1, CREBBP, CRY1, CSF1R, CSNK1D, CSNK1E, CSNK2A2, CTDP1, CTNNB1, DAAM1, DAB2IP, DCUN1D3, DDX5, DHDDS, DHX33, DKK1, DLX6, DNM3, DUSP7, DUSP8, DUSP9, DYNC1I2, DYNC1LI1, DYNLL1, DYNLL2, EDN1, EGFR, EID1, EID2, EMP2, EPHA2, EPHA3, ERBIN, ERCC6, EREG, ERN1, ESRRA, ETV7, FBXO9, FBXW4, FKBP1A, FOSL1, FOXO1, FOXO6, FOXP1, FZD7, GADD45A, GATA3, GBP6, GNL3, GTPBP4, HAUS6, HDAC2, HDAC7, HIPK1, HNRNPLL, HUS1, IFT80, IGFBP1, IL18, IL1B, IMPACT, ITPR3, JAG1, KCTD6, KDELR3, KLF4, KPNB1, LAMB1, LARP1, LIMCH1, LIMK2, LMO7, LYPD1, MAPK14, MAPK8, MAPK8IP3, MAPKAPK2, MAPRE1, MCAM, MEAF6, MED8, MEF2A, MMP9, MTMR9, MYD88, MYL12B, MYL6, NAV3, NCOA6, NDC80, NDE1, NHERF1, NHLRC1, NHLRC3, NLRX1, NMD3, NOL8, NR2F2, NR4A1, NRAS, NSMCE2, NSMCE3, NUAK1, NUP210, NUP50, NUP88, NUP98, PDCD10, PDGFA, PDGFB, PDIA4, PDS5B, PELI1, PEX13, PIK3C3, PIK3CA, PISD, PLEC, PLPP1, PMAIP1, POM121, PPARA, PPP1R15A, PPP2R5B, PPP2R5D, PRKAA1, PRKCD, PRKCQ, PRPF40A, PSEN1, PSMA7, PSMC4, PSMD11, PSMD12, PSMD13, PSMD14, PSME3, PSME4, PTPRA, PUM1, PYM1, RAB35, RAB3GAP2, RAB5A, RAB7A, RAP2A, RAPGEF2, RASA1, RBCK1, RC3H2, RHOBTB3, RHOC, RNF144B, RNF41, RNMT, RREB1, RTN4, SACK1D, SAP30BP, SAR1B, SHMT1, SHMT2, SIK1, SIRT1, SKI, SMARCD1, SNAI2, SNW1, SPRR1A, SQSTM1, STAT2, STK39, STRAP, STX1A, TAB2, TACC3, TACSTD2, TAOK2, TAOK3, TELO2, TENT5B, TFDP2, TGFA, TGFBR1, TGFBR2, TGFBR3, TIAM1, TICAM1, TIRAP, TLE1, TLR5, TMBIM6, TMEM8B, TP53, TRAF2, TRAF3, TRAF4, TRAF6, TRAPPC6A, TRIB1, TRIB3, TTBK2, TUBA4A, TUBB2A, TUBB2B, TWIST2, UBE2E1, UBE2E2, USP2, USP3, VANGL1, VAV3, VPS25, VPS4B, WDR81, WNT6, WNT7A, XPA, ZBTB1, ZDHHC9, ZFP36L1, ZNF268

Column: DataSheet5.xlsx-DEGs_ontology-Unnamed_35
Caption: Click here for additional data file
Genes (280): ACTL6A, ADAM9, ANKRD17, APLN, ARAP2, ARC, ARF6, ARHGEF1, ARHGEF16, ARHGEF19, ARHGEF2, ARHGEF9, ARID1A, ATAD3A, ATF4, AXIN1, BAZ2A, BBS12, BCL10, BCL2L11, BET1L, BFAR, BICRAL, BIN1, BIRC5, BMF, BMP2, BMP7, CARD16, CCNA2, CD109, CDC25C, CDCA8, CDK5, CDK6, CDKN2AIP, CEBPB, CEMIP2, CERS2, CHMP4B, CLEC7A, CLIP1, CLK3, CNIH1, COG3, COL1A1, CRABP2, CSF1R, CSNK1D, CSNK1E, CSNK2A2, CTNNA1, CTTNBP2NL, CUL9, CYCS, CYP27B1, DAB2IP, DDX17, DDX39B, DHDDS, DIAPH3, DKC1, DKK3, DLG5, DLX1, DUSP22, DUSP6, DUSP7, DYNC1LI1, DYNC1LI2, DYNLL1, DYNLL2, EAPP, EID2, EIF2S2, EIF4E, EPHA2, EREG, ERN1, ESR1, FBLIM1, FBXO10, FBXW4, FERMT2, FIGNL1, FN1, FOS, FOXP1, FSCN1, GATA3, GATA6, GNG2, GPX8, GRB7, GSKIP, GTF2A2, HAUS6, HBEGF, HDAC3, HIC1, HLA-B, HSPA9, HTRA1, HUS1, IGFBP3, IL1A, IL20RB, IL23A, INAVA, INF2, INO80D, INSIG1, IQGAP1, IRAK4, ITGA6, IVNS1ABP, JAG1, JUN, KCTD10, KCTD3, KIF20A, KLF4, KLF5, LAMTOR3, LAPTM5, LMAN2L, LYN, MAD1L1, MAF, MAFB, MAP1A, MAPK12, MAPK7, MAPKAPK3, MED9, MEF2A, MEN1, MET, MRTFA, MST1R, MYADM, MYH9, MYLIP, NCKIPSD, NEDD4, NEDD4L, NEURL1, NFKBIA, NINJ1, NLRX1, NOLC1, NOTCH2, NRAS, NUAK2, NUP160, ODC1, ORAI1, PARD3, PBXIP1, PDCD10, PDGFA, PDGFB, PDGFD, PDS5A, PELI1, PFDN2, PIK3C3, PIK3CA, PIK3R3, PIN1, PLK1, PPARA, PPARG, PPM1A, PPM1B, PPP2R5A, PRKCD, PRKCQ, PSEN1, PSMB7, PSMD11, PSMD12, PSMD13, PSMD14, PSME3, PSME4, PTPN11, PTTG1IP, PUM2, PYGO2, RAB11A, RAB18, RAB1A, RAB35, RAB7A, RALA, RAN, RANGAP1, RAP1A, RAPGEF2, RASA1, RC3H1, RECQL, RELA, RGS9BP, RHOB, RHOG, RNF126, RNF41, RNMT, RPA2, RRAGA, RTN4, RUFY1, RUNX2, S100A4, SACK1G, SAMD4A, SATB2, SAV1, SBNO2, SDC1, SDCBP, SEC22C, SEH1L, SELENOS, SHC1, SHOX2, SIAH2, SIK1, SIRT1, SIRT6, SKA2, SKI, SMAD3, SMARCD3, SRC, STAM2, SULT2B1, SYTL3, TAF5L, TGFB2, THAP1, TJP1, TLE4, TLR1, TNIK, TOR1AIP1, TP53, TP53BP1, TPPP, TPX2, TRAF1, TRAF3, TRAF6, TRIB1, TRIB2, TRIM36, TRIM56, TUBB2A, TWIST2, TWSG1, UBE2N, UBE2V2, UNK, USP15, USP2, VCL, VPS26B, VPS36, VRK2, WDFY2, WNT5A, WSB2, ZBTB1, ZFP36L2, ZNF14, ZNF19, ZNF274, ZNF275

Column: DataSheet5.xlsx-DEGs_ontology-Unnamed_36
Caption: Click here for additional data file
Genes (282): ABL2, ACTR2, ADAM17, ADAM9, ADIPOR1, AKT1S1, ALPK1, ANGPTL4, ANXA3, ARFGAP2, ARFGAP3, ARHGEF18, ARHGEF19, ARHGEF28, ARHGEF5, ARID1A, BAZ2A, BCL10, BET1L, BID, BIN1, BIRC6, BMP4, BMP6, BMP7, BRMS1L, CBFA2T3, CBX8, CCDC88A, CCNA2, CDC42EP1, CDK1, CDK5, CDK8, CDKN2AIP, CEMIP, CENPA, CLIP1, CLSPN, COPA, CORO1C, CREB1, CREBBP, CSF1R, CSNK1D, CSNK1E, CSNK1G3, CTNNB1, CUL1, CYP27B1, CYP39A1, DAAM1, DAPK3, DCTN6, DCUN1D3, DDIT3, DDX39B, DENND3, DHX36, DNM3, DTNBP1, DUSP22, DYNC1LI1, DYNC1LI2, DYNLL2, EFNA1, EGFR, EID2, EIF2AK3, EIF2S1, EIF4G2, EMP2, EPHA3, ERBIN, EXOC5, EZR, FBXO11, FBXO33, FBXO45, FERMT2, FGD3, FMNL3, FOXO3, FOXP1, FURIN, GAREM1, GAS1, GAS6, GATA2, GATA3, GATA6, GCNT2, GNB2, GNL3, GRAMD4, HDAC2, HDAC3, HGS, HIP1R, HIVEP1, HSD17B4, HSF1, HUS1, ID2, IL15RA, IL17RE, IL1B, IL6ST, ILDR1, IQGAP1, IRF3, JUND, KIF2C, KIN, KLHL3, KPNB1, KRT1, LARP4B, LATS1, LCP1, LDLR, LEMD3, LIG3, LIMS1, LTB, LYPD3, MAFG, MAGED1, MALT1, MAML3, MAPK13, MAPK14, MAPKAPK2, MBIP, MEAF6, MED1, MED29, MIB1, MOSMO, MRTO4, MTA1, MTDH, MTMR4, MYH9, MYLIP, NCKIPSD, NCOR2, NEDD4L, NF1, NFKBIB, NHLRC1, NLRP3, NLRX1, NR4A3, NSMF, NUMB, NUP210, NUP54, OSTM1, OVOL2, PAFAH1B1, PARD6A, PDE12, PDGFA, PDGFB, PDGFD, PFDN4, PIK3CA, PIK3R3, PKP2, PLAA, PLK1, POU3F1, PPM1A, PPP2R5D, PRICKLE1, PRKCD, PSMC6, PSMD11, PSMD12, PSMD14, PSME3, PTK2, QKI, RAB30, RAB32, RAB3GAP2, RAB7A, RAPGEF5, RARA, RCOR1, RELB, REST, RFX3, RGCC, RGS9BP, RHNO1, RHOB, RNF139, ROCK1, RPGRIP1L, RRAD, RUFY1, RUNX2, SACK1H, SAR1B, SDCBP, SEH1L, SELENOS, SETDB2, SFN, SGK1, SHC1, SHMT2, SHQ1, SINHCAF, SIRT1, SIRT6, SKA2, SMAD2, SMARCA4, SMARCD3, SOX12, SPHK1, SQSTM1, SRC, SRFBP1, STAM, STK3, STK36, STMP1, STX1A, TAOK1, TAOK2, TARBP2, TARS2, TBC1D20, TGFA, TGFB1, THEM4, TICAM1, TINF2, TMBIM1, TNFRSF1A, TP53, TPM1, TRA2B, TRAF6, TRAPPC6A, TRIB1, TRIB2, TRIB3, TWF1, TXN, TXNIP, UBC, UBE2E1, UBE2N, UBE2R2, UBE4B, USP14, USP5, VANGL1, VPS39, VPS4B, WAC, WDR81, WNT7B, WNT9A, WRAP73, WSB1, WT1, WWTR1, YME1L1, YWHAZ, ZC3HAV1, ZFP36L2, ZFPM1, ZNF274, ZNF395, ZNF827, ZSCAN26

Column: DataSheet5.xlsx-DEGs_ontology-Unnamed_37
Caption: Click here for additional data file
Genes (266): ADAM8, ADRB2, ALPK1, ANLN, APLN, ARFGAP2, ARFRP1, ARHGAP21, ARHGEF18, ATF4, BCL2, BCL2L1, BCL2L11, BICRAL, BIN1, BMF, BMP4, CAMKK1, CAMKK2, CARD16, CAV2, CBFA2T3, CCNA1, CDC25C, CEMIP, CENPF, CH25H, CLK1, CNKSR3, COPB1, CORO1C, CRABP2, CREB1, CRK, CSNK1D, CSNK2B, CTDP1, DAXX, DCTN2, DDB2, DDIT3, DDX6, DEF6, DHX36, DKK1, DOK7, DSG2, DTX4, DUSP22, DUSP6, DUSP7, DVL1, DYNC1I2, DYNC1LI1, DYNC1LI2, DYNLL1, EGFR, EIF2AK3, EIF4G1, EPHA4, ERN1, FBXO10, FBXW11, FNIP1, FOSL1, FOXO3, FSTL3, FURIN, FXR1, GATA3, GATA6, GCNT2, GGA2, GLO1, GMIP, GNB1, GNB2, GNG5, GNL3, GSKIP, HAUS6, HECA, HGS, HMGCR, HNRNPLL, HOXB7, IMPACT, INHBA, IQGAP1, ITGA5, KIF20A, KLC4, KPNB1, KRT1, LATS1, LIF, LIG4, LIMS1, LPAR1, LPXN, LTBR, MAD2L2, MALT1, MAML3, MAP3K20, MAPK13, MAPK14, MAPKAPK3, MAPRE1, MARK3, MDFI, MDM2, MED9, MEF2C, METTL3, METTL4, MID1, MIER1, MTHFR, MYADM, NCOR2, NFIB, NFKB1, NLRP3, NLRX1, NOG, NOTCH1, NR1D1, NR4A2, NRG1, NSMF, NUP160, NUP54, NUP98, OAS1, ODF2, OLFM2, OPTN, PCDHB16, PDCD10, PDGFA, PDGFB, PEX11A, PIAS1, PIK3R3, PIP5K1A, PIR, PLAA, PLD1, PLPP6, PMAIP1, PPARA, PPARG, PPM1B, PPP1R15A, PPP2CA, PRKCQ, PSEN2, PSMA7, PSMB7, PSMB8, PSMC4, PSMD11, PSMD12, PSMD13, PSMD14, PSME3, PSME4, PTGS2, PTK2, PTK2B, PTK6, RAB3GAP1, RAB3GAP2, RAB9A, RAD52, RAD9A, RAN, RAPGEF2, RBBP4, RBCK1, RBL1, RCHY1, RELA, RGCC, RHOB, RHOC, RIN2, ROCK2, RPA3, RPF2, RPGRIP1L, RPS27A, SACK1H, SETX, SFPQ, SH2D2A, SHOX2, SHPK, SIK1, SIRT1, SIRT3, SLC7A5, SLFN11, SMAD4, SMARCD3, SMO, SNAI2, SPATA13, SRC, STK3, STK4, STRAP, STRN, STXBP3, SUB1, TAB3, TAF9, TBC1D20, TELO2, TENT5B, TFAP2A, TGFA, TGFB1, TGFBR1, THRAP3, TIAM1, TICAM1, TINF2, TLE3, TLN1, TLR1, TMEM87A, TNFRSF10B, TNIK, TP53, TP53BP2, TPX2, TRAF6, TRAPPC6B, TRIB2, TRIB3, TUBA4A, TUBG2, TWIST2, TWSG1, TXN, UBE2A, UBE2S, VANGL1, VGF, VRK2, WDR82, WNT5A, WSB1, XBP1, XPC, XRN2, YWHAZ, ZDHHC17, ZFYVE16, ZNF24, ZNF268, ZNF282, ZNF516, ZNF598

Column: DataSheet5.xlsx-DEGs_ontology-Unnamed_38
Caption: Click here for additional data file
Genes (264): ABR, ADAM17, ALG1, ANAPC2, ANLN, ARCN1, ARFGAP2, ARHGEF5, ATF4, BAG6, BAMBI, BCL10, BCL2, BHLHA15, BIN1, BIRC6, BLZF1, BMF, BMP2, CARD16, CBL, CBLL1, CCNA2, CD274, CD44, CD47, CDC25C, CDCA8, CDK5R1, CDK8, CEACAM1, CEL, CHMP7, CLEC7A, COPB1, CREB1, CREBBP, CSF1R, CSNK1E, CSNK2A2, CSNK2B, CTDSP1, CTDSP2, CTNNB1, DCUN1D5, DDIT3, DDIT4, DEDD2, DENND6A, DIAPH1, DKK1, DLX1, DRC4, DVL3, DYNC1LI1, DYNC1LI2, DYNLL1, EEF2, EFNA5, EIF4EBP1, EPHA3, ESYT1, FAS, FBXO11, FBXW11, FER, FGF19, FNIP2, FOXO1, FOXO4, FOXP1, FYN, GATA3, GATA6, GNB4, GNG4, GNPAT, GRB7, GREB1, GRHL3, GSPT1, GTF2F2, HAUS2, HDAC2, HEXIM1, HIF1A, HLA-E, HNRNPL, HSD17B12, IBTK, IL17RC, IL36RN, INAVA, IRF3, KAT6A, KDELR3, KIF18A, KLC3, KLF5, KLHL15, LATS1, LEMD3, LIF, LIG3, LPXN, LYN, MAFK, MAPK13, MAPK8, MAPKAPK2, MAPRE1, MAPRE3, MBIP, MEAF6, MED13L, MMP9, MORF4L1, MPP7, MSH2, MTMR4, MYADM, MYH9, MYNN, NACAD, NCSTN, NEDD4L, NF1, NFKB1, NHLH2, NLRX1, NRF1, NTSR1, NUAK2, NUCLEOLIN, NUP205, NUP210, NUP98, NUPR2, PARD6B, PARP9, PDE12, PDGFB, PDGFD, PELI3, PEX11A, PFDN1, PHLDB2, PIAS1, PIK3CA, PIK3R3, PIN1, PLK1, PPARG, PPIF, PPM1A, PPM1D, PPM1F, PPP2CA, PPP2CB, PPP3R1, PRDX2, PRKAA1, PRPF18, PSEN1, PSMB7, PSMB9, PSMD13, PSMD14, PSME3, PTCH1, RAB11FIP1, RAB1A, RAB21, RAB35, RAB36, RALA, RAP2C, RAPGEF2, RAPGEF3, RASAL2, RBL1, RBM12, RCE1, RELA, RNF41, RNMT, ROCK1, RRAS, RTN2, RUNX1, S100A4, SAR1B, SBDS, SCAI, SDCBP, SEC22C, SEH1L, SELENOK, SELENOS, SEMA7A, SFI1, SIAH1, SIK1, SIRT1, SKA2, SMAD4, SMARCA1, SMARCA4, SNAI2, SNW1, SOS2, SQSTM1, SRGAP3, STAG2, STK3, STK39, STK4, STRIP1, TAB2, TAF1, TARBP2, TCF7L2, TCP1, TET1, TFDP2, TGFA, TGFB2, TIAM1, TLE1, TMEM87B, TNFRSF10A, TNKS2, TOPORS, TP53, TP73, TPPP, TRAPPC6B, TRIB1, TRIB3, TRIM56, TSLP, TUBB4B, TWF1, TWF2, TYRO3, UBE2E1, UBE2N, UBE2T, USP14, USP15, UTRN, VDAC1, VEGFA, VGF, WFS1, WNT4, WNT5A, XRN2, YES1, ZBTB7A, ZDHHC17, ZNF268, ZNF281, ZNF622

Column: DataSheet5.xlsx-DEGs_ontology-Unnamed_39
Caption: Click here for additional data file
Genes (266): ABL1, ADAM9, AGGF1, AP5Z1, ARHGEF1, ARHGEF5, ARHGEF9, ARL6, ASPH, ATF3, ATP6V1D, BAIAP2, BAK1, BAZ2A, BCL10, BIN1, BIRC2, BIRC6, BMP2, BMP4, BRCC3, BUB3, CALR, CAMKK2, CBFB, CCNG2, CCT6A, CD14, CD274, CDCA8, CDK2, CDK5, CDK7, CEBPG, CLEC7A, COPA, CRIM1, CSNK1E, CSNK2B, CSTB, CTDSP2, CUL1, CUL4A, CYP27B1, DAPK3, DBNDD1, DDIT3, DDIT4, DDX27, DDX6, DHX33, DHX36, DIAPH1, DIAPH3, DLX1, DPH3, DUSP6, DUSP7, DVL1, DYNC1LI1, DYNC1LI2, DYNLL1, DYNLL2, E2F7, EFNA5, EGFR, EGR4, EML4, EMP2, ENPEP, EPHA2, EPHA3, F2RL1, FGD4, FGFR2, FGFR3, FKBP1A, FOXC2, FOXO1, FOXO3, FOXO6, FSTL3, FURIN, FXR1, FZD8, GATAD2B, GCLM, GGA1, GMIP, GNB4, GNG12, GNL3, HEYL, HLA-B, HMGCR, HSPD1, HUS1, IDH2, IGF2BP1, IL33R, IL6, INAVA, INPP4B, INPP5D, IQGAP1, KCTD5, KDELR3, KIF20A, KIF2A, KIF2C, KLC1, KLHL15, KPNB1, LARP6, LATS2, LCP1, LIMK2, LYN, MAD1L1, MAGED1, MALT1, MAP2K7, MAP3K20, MAP4K4, MAPK3, MAPK8, MAPKAPK3, MAPRE3, MED8, MID2, MORC2, MORF4L1, MOSMO, MTMR4, MYADM, MYNN, NCOR2, NECTIN3, NEDD4L, NLRX1, NOTCH1, NOTCH2, NR1H2, NREP, NRF1, NUAK1, NUP205, NUP50, NUP98, OBSL1, OCLN, OVOL2, PAFAH1B1, PARD6A, PDCD10, PDGFA, PDGFB, PELI3, PER2, PFDN2, PFN1, PHC2, PKMYT1, PLK3, PLPP1, POLR3GL, POM121, PPM1B, PPM1F, PPP2CA, PRDX1, PRKCQ, PROC, PSEN2, PSMA7, PSMB7, PSMD11, PSMD13, PSMD14, PSME3, PSME4, PTK2, PTK2B, RAB11FIP5, RAB30, RAB5A, RAB7B, RACGAP1, RAD51D, RALB, RAP1B, RAP2A, RAPGEF3, RARA, RBCK1, RC3H1, RELA, RHOB, RICTOR, RNF126, RNF146, RNF213, RNF216, RNF40, ROCK2, RRAGA, RSAD2, S100A11, SCG5, SEH1L, SERBP1, SERPINF2, SH2B3, SH3RF3, SIRT1, SIRT6, SLC38A2, SLF1, SLPI, SMAD2, SMAD3, SMARCA2, SMO, SNAI2, SON, SOX12, SPINT1, SPRY2, SRC, STK3, STK4, STRN3, TAB1, TAB3, TACSTD2, TAF6L, TAOK1, TCP1, TERF2IP, TFDP2, TGFA, THAP1, TIAM1, TOR1AIP1, TP53, TP53BP1, TRAF3, TRIB1, TRIB2, TUBA4A, UAP1, UBC, UBE2B, UBE2E2, UBE2V2, VANGL1, VCL, VPS4B, WT1, WWTR1, XBP1, XPC, XRN2, ZFYVE16, ZNF274, ZYX
